Paper: PMC6136184
Gene lists read by software from the paper's tables and supplementary files (Rummagene). Names were converted to human gene symbols, whatever the organism studied; row order is not kept.

Column: 12014_2018_9205_MOESM2_ESM.xlsx-Proteins-Unnamed_1
Caption: trypsin, phosphotyrosine peptides were enriched, and LC–MS/MS analysis was conducted as described in Methods [**2**]  Additional file 2: Table S2. A summary of tyrosine phosphorylated proteins identified in CSF
Genes (65): CNTN1 FES DEFA1 SKAP2 SPP1 FAM20B KNG1 HBA1 GSK3A PXN CHL1 CYSTM1 B4GAT1 ZDHHC17 CALM2 CST3 IGLON5 NAXD L1CAM PKM SLC20A2 CWF19L1 PRKCD SPARCL1 MGP DOK2 YWHAG NCK2 ITGAV ALB POLG SLC4A1 ARHGAP27 PTPN6 DBI LYNX1 TF A2M HCLS1 CHGB SIGLEC5 NRXN3 KIF27 FGR MAPK1 CP HYOU1 THY1 PAG1 C4B NTM PGAM1 PTGDS INPP5D G6PD WAS CD59 PTPN11 NPTXR NPTX1 OPCML LSAMP C4A YWHAZ AHSG
